Paper: PMC7338441
Gene lists read by software from the paper's tables and supplementary files (Rummagene). Names were converted to human gene symbols, whatever the organism studied; row order is not kept.

Column: 41419_2020_2723_MOESM1_ESM.docx-0-Gene_name
Caption: genes were randomly selected and validated by qRT-PCR. The primers are listed in Table **S4**  table S4
Genes (6): HAND2 GAPDH SOX11 PTH1R DLX5 OSTN

Column: 41419_2020_2723_MOESM3_ESM.docx-0-ABL1
Caption: genomic DNA was sheared to an average size of 200 bp using a Covaris **S2**  table S2
Genes (59): SOX10 ARID2 STAG2 HRAS IGF2 TET1 ERBB4 MED12 HLA-C PPM1D PAX5 BRCA2 SETD2 MRE11 WNT5B CIC PTPRS U2AF1 KDM5A AXIN2 NUDT15 ETV6 RECQL PRKD1 NPM1 XRCC2 ALK PIM1 RXRA FGF3 CTNNB1 SMAD3 NF1 CYP19A1 GATA1 H3C10 FLT3 ETV5 LTK E2F3 INSR NUF2 CBFB PIK3C2B CD79A EP300 GNAS ROS1 FANCG MUTYH SYK KMT2B MAP3K13 BCL2L11 DDR2 CDKN1B HGF TOP2A RAD51C

Column: 41419_2020_2723_MOESM3_ESM.docx-0-ABL2
Caption: genomic DNA was sheared to an average size of 200 bp using a Covaris **S2**  table S2
Genes (59): BCL2L2 EED UPF1 FANCL H3C11 TAF1 AXL YAP1 HLA-DRB1 ERCC2 EZH1 GATA2 TET2 PBRM1 PPP2R1A XPC HSD3B1 RRM1 H1-2 CYP1B1 MYC ARID5B PIK3C2G IRF2 PTPRT ALOX12B SF3B1 CUL3 TP53 MAP3K14 CD79B STAT3 NRAS MEF2B RAD51D EWSR1 FGF4 CBL CDKN2A KDM5C EPAS1 NF2 RYBP DICER1 SOX17 SMAD4 CREBBP RPS6KA4 NUP93 PRKDC GPS2 FLT4 BRD4 PLCG2 MSH2 LYN RECQL4 IKBKE KMT2C

Column: 41419_2020_2723_MOESM3_ESM.docx-0-ABRAXAS1
Caption: genomic DNA was sheared to an average size of 200 bp using a Covaris **S2**  table S2
Genes (59): H3C12 CRKL EZH2 QKI SDHA PDCD1 EGFL7 NFE2L2 SOX2 FOXA1 XRCC1 FAS IKZF1 BRIP1 ERCC3 CUL4A HLA-DRB5 LZTR1 IRF4 CYP2C8 EZR H2BC5 BCL6 STAT4 FGF6 CCND1 KMT2D TGFBR1 GATA3 MYCL SEMA3C CDC42 KDM6A PIK3C3 EPCAM RPS6KB2 SMARCA4 YES1 GREM1 RAD52 P2RY8 MEN1 VEGFA PRKN AMER1 HSP90AA1 MAPK1 B2M MSH3 TP53BP1 ASXL1 TAP1 PLK2 PPP2R2A REL NSD1 CDKN2B DIS3 SGK1

Column: 41419_2020_2723_MOESM3_ESM.docx-0-ACVR1
Caption: genomic DNA was sheared to an average size of 200 bp using a Covaris **S2**  table S2
Genes (58): BCOR NSD2 CDC73 FGFR1 IL10 ZBTB2 GATA4 SLC19A1 DNAJB1 FOXL2 GRIN2A BTG1 TENT5C SMARCB1 TGFBR2 PDCD1LG2 TAP2 EGFR H3C14 HLA-DPB1 IRS1 ASXL2 MYCN KDR CDKN2C TP63 MAPK3 RAB35 ICOSLG PPP4R2 SDHAF2 PIK3CA FAT1 PRSS8 RAD54L H3C1 MSH6 CXCR4 STAT5A MYB PMAIP1 SH2B3 EPHA3 MERTK ANKRD11 VHL SOX9 CYP2D6 RPTOR RET CCND2 CRLF2 PAK1 MAF ERCC4 KMT5A NFKBIA BABAM1

Column: 41419_2020_2723_MOESM3_ESM.docx-0-ACVR1B
Caption: genomic DNA was sheared to an average size of 200 bp using a Covaris **S2**  table S2
Genes (58): VTCN1 FOXO1 MSI1 KNSTRN CEBPA SH2D1A CDH1 CYLD TBX3 H3C2 PAK3 NUTM1 ERCC5 COP1 RAC1 GRM3 H3C13 CCND3 SPEN ZFHX3 DNMT1 CSDE1 RAF1 PDGFRA GATA6 DPYD SDHB BCORL1 PIK3CB IRS2 NKX2-1 TRAF2 PPP6C KEAP1 HLA-DQB1 CCNQ SMARCD1 EPHA5 MAPKAP1 MET EIF1AX MAGI2 PMS1 TIPARP BAP1 NSD3 ID3 PTCH1 FGFR2 MYD88 FBXW7 SLC28A1 BTG2 ATM RRAGC STAT5B APC IL7R

Column: 41419_2020_2723_MOESM3_ESM.docx-0-ADGRA2
Caption: genomic DNA was sheared to an average size of 200 bp using a Covaris **S2**  table S2
Genes (58): KEL PMS2 PIK3CD CSF1R AR DNMT3A TMEM127 ZNF217 PDGFB SMO BTK BIRC3 TCF3 SLC28A3 H3C3 KRAS CDK12 MSI2 GSK3B PDGFRB MYOD1 FGFR3 INHA GID4 JAK1 FOXP1 RAC2 MALT1 NT5C2 EPHA7 ERF PAK5 CCNE1 H3-4 PTEN SPOP MGA CYP17A1 PRDM1 RANBP2 ATR EIF4A2 HLA-DQA1 MAX RRAS SDHC TRAF7 ERCC1 CENPA SHOC2 NKX3-1 IDH1 STK11 BARD1 FGF10 FANCA RHEB CCN6

Column: 41419_2020_2723_MOESM3_ESM.docx-0-AGO2
Caption: genomic DNA was sheared to an average size of 200 bp using a Covaris **S2**  table S2
Genes (58): CHD2 KIT SHQ1 PNRC1 HLA-A H3-3A SDHD FGF12 TSC1 NBN SMYD3 MITF NTHL1 WHR1 EIF4E CALR RARA PDK1 HLA-DPA1 CSF3R PALB2 RAD21 CYSLTR2 RRAS2 IDH2 NOTCH1 CD22 PRKACA FRS2 ERG PIK3CG MST1 SOD2 TCF7L2 JAK2 PTP4A1 RHOA CDK4 INHBA WT1 FANCC SPRED1 MCL1 ZNF703 FGFR4 ARAF BLM GLI1 BBC3 GSTP1 MAP2K1 PRDM14 DNMT3B H3C4 LATS1 EPHB1 TMPRSS2 ATRX

Column: 41419_2020_2723_MOESM3_ESM.docx-0-AKT1
Caption: genomic DNA was sheared to an average size of 200 bp using a Covaris **S2**  table S2
Genes (58): PIK3R1 MST1R LATS2 POLD1 TSC2 NTRK1 PDPK1 RSPO2 FH MAP2K2 ARFRP1 INPP4A H3-3B BCR SLIT2 STK40 MDC1 SPTA1 AURKA WWTR1 RTEL1 GNA11 FANCD2 ABCB1 JAK3 PARP1 BCL10 TEK CARD11 KLF4 PTPN11 IFNGR1 NOTCH2 TPMT SESN1 CDK6 PREX2 DAXX ERRFI1 CHD4 MTHFR CD274 HLA-B FGF14 DOT1L MKNK1 TNFAIP3 H3C6 FUBP1 CTCF RAD50 NCOA3 SNCAIP RICTOR EPHB4 RASA1 BMPR1A ELF3

Column: 41419_2020_2723_MOESM3_ESM.docx-0-AKT2
Caption: genomic DNA was sheared to an average size of 200 bp using a Covaris **S2**  table S2
Genes (57): TSHR JUN FANCE HNF1A RUNX1 LMO1 H3C7 SRC SUFU INPP4B NCOR1 PGR MDM2 GNA13 MAP2K4 SESN2 KLHL6 TNFRSF14 BCL2 ARID1A H3-5 RAD51 SOCS1 CD276 PRKAR1A CTLA4 FYN RIT1 CARM1 PTPRD FGF19 FLCN C8orf34 NTRK2 BRAF PIK3R2 POLE SDC4 DCUN1D1 SLX4 IGF1 PARP2 NOTCH3 MLH1 ESR1 ELOC CHEK1 RB1 AURKB MTRR DROSHA MTAP CD74 XIAP TYMS ERBB2 CDK8

Column: 41419_2020_2723_MOESM3_ESM.docx-0-AKT3
Caption: genomic DNA was sheared to an average size of 200 bp using a Covaris **S2**  table S2
Genes (58): IGF1R HOXB13 PPARG NTRK3 LRP1B MPL RUNX1T1 NOTCH4 KAT6A DDR1 XPO1 AXIN1 RAD51B FANCF EMSY RBM10 CTNNA1 INPPL1 TYRO3 H3C8 MTOR CHEK2 MDM4 BCL2L1 ERBB3 SESN3 CASP8 SRSF2 PARP3 NQO1 GNAQ KMT2A FGF23 GABRA6 MAP3K1 PHOX2B RNF43 SMAD2 FLT1 PRKCI UGT1A1 TOP1 PIK3R3 ARID1B SUZ12 SLC34A2 CDKN1A ETV4 HDAC1 PTPRO SOS1 NEGR1 BRCA1 CD70 ETV1 DUSP4 TERT CDA
